Source: Rummagene, which extracts columns of genes from supplementary tables. Genes are given as human symbols even where the study used another organism, and not in the table's order.

Genes (5): USP28, UQCC1, LRRN2, EIF3K, KHDC4
Column: v1.xml-Table_1-Gene

Genes (12): PPP1R18, MYO9B, PFKM, SYT3, STARD6, CCND1, AGER, CDC42SE1, KDSR, POLR1H, PM20D1, ADAMTSL1
Column: v1.xml-Table_3-Gene

Paper: PMC6606384
